Paper: PMC13265532
Source: Rummagene, which extracts columns of genes from supplementary tables. Genes are given as human symbols even where the study used another organism, and not in the table's order.

Column: Table1.xlsx-STable_S2-Unnamed_40
Genes (943): AAK1 ABCC1 ABHD2 ABR ABRACL ACADVL ACER3 ACIN1 ACTB ACTG1 ACTR2 ADAM10 ADD3 ADGRE2 ADK ADPGK AFF4 AFTPH AGFG1 AGO3 AGO4 AHNAK AHR AIP AKAP8L AKAP9 AKNA AKT1 ALDOA ALOX5 ALOX5AP AMBRA1 ANAPC16 ANKRD11 ANKRD12 ANKRD17 ANKRD28 ANKRD44 ANTXR2 ANXA1 ANXA5 AOAH AP3S2 AQP9 ARB2A ARFGEF1 ARGLU1 ARHGAP15 ARHGAP27 ARHGAP4 ARHGAP45 ARHGDIA ARHGEF1 ARID1B ARID4B ARL15 ARL6IP4 ARMH3 ARPC1B ARPC2 ARRB2 ASH1L ATAD2B ATF3 ATF4 ATF6 ATF6B ATG16L2 ATG7 ATP11A ATP2A2 ATP2B1 ATP5IF1 ATP5ME ATP5MF ATP5MG ATP5MJ ATP5PD ATP9B ATXN1 ATXN2L AVL9 BANF1 BAX BBLN BCAS3 BCL2A1 BIRC6 BMP2K BOD1L1 BRD2 BRD4 BRD7 BRI3 BRWD1 BTG1 C11orf58 C12orf57 C1orf162 C9orf72 CAB39 CACUL1 CALM2 CALM3 CAMK1D CAPZB CARS2 CASP8 CCDC200 CCDC88A CCDC88B CCDC91 CCND3 CCNL1 CCNY CD36 CD44 CD48 CD52 CD55 CD86 CDC37 CDC42SE2 CDK13 CDKAL1 CEBPB CEBPD CELF1 CELF2 CEMIP2 CERS6 CHCHD2 CHD1 CHD2 CHKA CHMP3 CHMP4A CHST11 CHST15 CHSY1 CIB1 CIRBP CITED2 CKLF CLASP2 CLASRP CLIP1 CNOT6L CNTRL COG5 COMMD10 COP1 COX19 COX7C CPEB4 CPQ CPT1A CREB1 CREBBP CREBRF CRK CROCC CRTAP CRTC3 CSF1R CSF2RA CSF3R CSNK1A1 CSNK1D CST3 CSTB CTBP1 CTBP2 CTDSP1 CTSD CTSS CUL3 CUL5 CUX1 CXCL2 CXCL8 CXCR4 CYB5R4 CYBA CYBB CYP1B1 CYRIA CYRIB CYTH1 DAZAP1 DDX17 DDX39B DEK DENND1A DENND4C DENND6A DGKD DHRSX DHX15 DHX36 DIAPH2 DICER1 DIP2B DISC1 DNAAF9 DNAJA1 DNAJC15 DNAJC5 DNM2 DNMBP DOCK2 DOCK5 DOCK8 DPYD DRAP1 DUSP1 DYNLT1 DYRK1A DYSF EDF1 EEF1A1 EEF2 EFR3A EGR1 EHBP1L1 EHMT1 EID1 EIF3B EIF4A2 EIF4G2 EIF4G3 ELF2 ELMO1 EMP3 ENSA ENTPD1 EPB41 EPS15 ERBIN ERC1 EREG ERGIC1 ERICH1 ETFA ETS2 EVI5 EXOC4 FAF1 FAM107B FAM13B FAR1 FAU FBXL17 FBXL20 FBXO11 FBXW11 FBXW7 FCAR FCGR1A FCGRT FCHSD2 FCN1 FGD3 FGD4 FKBP5 FLI1 FMNL1 FNBP4 FNIP1 FOS FOSB FOXJ3 FOXN3 FOXO1 FOXP1 FRMD4B FRYL FTH1 FUS FXYD5 FYN G0S2 GAB2 GADD45B GAPDH GATAD2A GATAD2B GBF1 GCC2 GCH1 GGNBP2 GIT2 GLS GLYR1 GMFG GNA13 GNAQ GNAS GNB1 GNPTAB GOLPH3 GPATCH8 GPBP1L1 GPCPD1 GRK2 GRK3 GRN H1-10 H1-4 H3-3A H3-3B HADHB HCK HDAC9 HEBP2 HELZ HERC1 HERPUD1 HGS HIF1A HIPK2 HLA-B HLA-C HLA-DMA HLA-DMB HLA-DPA1 HLA-DPB1 HLA-DQA1 HLA-DQB1 HLA-DRA HLA-DRB1 HLA-DRB5 HM13 HMGB1 HMGB2 HMGN2 HMGN3 HMOX1 HNRNPA1 HNRNPAB HNRNPH1 HNRNPL HNRNPM HPCAL1 HSP90AA1 ICAM1 ID2 IER2 IER3 IER5 IFI30 IFNAR2 IFNGR1 IL10RA IL13RA1 IL17RA IL1B INPP4A INPP5D IP6K1 IRAK3 IRS2 ITCH ITGA4 ITPR2 ITSN2 JAK2 JAZF1 JDP2 JTB JUN JUNB JUND KANSL1 KCMF1 KDM2A KDM3B KDM4B KDM4C KDM5A KDM7A KHDRBS1 KIF13A KLF9 KLHL2 KMT2C KMT2E KPNB1 KTN1 KYNU LAMTOR4 LAPTM5 LARP4B LATS2 LCP1 LDLRAD4 LENG8 LEPROTL1 LIMD1 LIMD2 LMBRD1 LONP2 LPP LRMDA LSM14A LUC7L2 LUC7L3 LY86 LYN LYST LYZ MACROH2A1 MAML2 MAML3 MAP2K1 MAP2K2 MAP2K3 MAP3K1 MAP3K3 MAP3K5 MAP3K8 MAP4K3 MAP4K4 MAP7D1 MAPK14 MAPK8IP3 MARK3 MBD2 MBNL2 MCUB MDM4 MECP2 MED13 MED15 MEF2A MEF2C METRNL MGAT1 MICU2 MIDN MINK1 MIS18BP1 MKLN1 MKNK2 MLXIP MMP24OS MON2 MORF4L1 MSRA MT-ATP6 MT-CO1 MT-ND6 MTMR3 MTSS1 MYADM MYCBP2 MYL6 MYO1F MYO9B N4BP2L2 NACA NACC2 NAIP NAMPT NAP1L1 NCOA2 NCOR1 NDFIP1 NDUFA1 NDUFA12 NDUFA13 NDUFA2 NDUFA3 NDUFB1 NDUFS6 NEK7 NEMF NFATC2IP NFATC3 NFKB1 NFKBIZ NIN NINJ1 NIPBL NKTR NLRP1 NME3 NMT1 NOP53 NPEPPS NQO2 NR4A2 NR4A3 NRGN NSD1 NSD3 NSF NT5C2 NUCKS1 NUFIP2 NUMB NUP98 NXF1 OAZ1 OGA OGFRL1 OGT OOEP OST4 P2RY8 PABPC1 PABPC4 PABPN1 PACS1 PAFAH1B1 PAN3 PARL PARP4 PARVG PBRM1 PCF11 PCM1 PCMTD1 PDE3B PDE4B PDPK1 PELI1 PER1 PET100 PFKFB3 PFN1 PGD PGK1 PHACTR4 PHC2 PHC3 PHF20 PHF21A PHIP PIAS1 PICALM PID1 PIK3CB PIP4K2A PITPNA PITPNC1 PKM PKN2 PLAUR PLCB1 PLCL2 PLEK PLEKHA7 PLEKHM1 PLEKHM2 PLEKHO1 PLIN2 PLXDC2 PNISR PNN PNRC1 POGZ POLR2A POU2F1 POU2F2 PPIA PPIF PPIG PPM1B PPP1R12A PPP1R14B PPP1R15A PPP2R2D PPP2R5E PPP3CA PPP4R3B PPP6C PPP6R2 PPP6R3 PREX1 PRKAG2 PRKCE PSAP PSEN1 PSPC1 PSTPIP1 PTBP2 PTEN PTGS2 PTK2B PTMA PTPN18 PTPN6 PTPRA PUM2 QRICH1 R3HCC1L R3HDM2 RAB10 RAB1A RAB2A RAB7A RABGAP1 RABGAP1L RAC1 RAP1A RAPGEF1 RASGEF1B RASSF3 RB1 RB1CC1 RBBP4 RBFOX2 RBM25 RBM26 RBM5 RBM6 RBPJ RBX1 RC3H1 RCSD1 RERE RGS10 RGS2 RHEB RHOA RHOB RHOT1 RICTOR RIN2 RIN3 RIPOR2 RLF RNASE6 RNASET2 RNF111 RNF115 RNF13 RNF144B RNF145 RNF149 RNF216 RNF38 RNF7 RNPS1 ROCK1 RPL10 RPL12 RPL13 RPL13A RPL22 RPL24 RPL27A RPL31 RPL34 RPL35 RPL36 RPL36A RPL37 RPL37A RPL38 RPL39 RPL41 RPL5 RPLP2 RPS11 RPS17 RPS18 RPS19 RPS20 RPS21 RPS23 RPS24 RPS25 RPS27 RPS29 RREB1 RRP12 RSBN1L RSRC1 RSRP1 RTF1 RTN4 RWDD1 S100A9 SAMSN1 SAP18 SARAF SAT1 SBF2 SCAF11 SCAF8 SCFD1 SCLT1 SEC14L1 SEC61B SEC61G SELENOH SELENOO SELL SEMA4D SENP5 SEPTIN2 SEPTIN9 SERF2 SERPINB1 SERTAD1 SET SETD2 SETX SF1 SFMBT2 SGK3 SH2D3C SH3BGRL3 SH3KBP1 SH3TC1 SHLD2 SIPA1L1 SLA SLC11A1 SLC16A3 SLC22A4 SLC25A13 SLC25A6 SLC38A2 SLC39A11 SLC8A1 SLMAP SMAD2 SMAP1 SMAP2 SMARCB1 SMARCC1 SMC5 SMCHD1 SMG1 SMG7 SMIM26 SMIM7 SMURF1 SMURF2 SNRNP70 SNRPA1 SNRPD2 SNRPG SNX29 SOD2 SOS1 SOS2 SP100 SP110 SPCS2 SPG11 SPG7 SPIDR SPPL2A SPPL3 SPSB3 SREBF2 SREK1 SRGAP2 SRGAP2B SRPK2 SRRM2 SRSF10 SRSF11 SRSF2 SRSF3 SRSF4 SRSF7 SSH2 ST3GAL1 ST6GALNAC3 STAB1 STAG1 STAT3 STEAP1B STIM1 STK10 STK17B STK24 STK3 STK4 STRN3 STX11 STX12 SUB1 SULF2 SULT1A1 SUMF1 SYF2 SYK TAF10 TAF15 TAOK3 TBC1D1 TBC1D14 TBC1D15 TBC1D22A TBC1D5 TBC1D8 TBK1 TBL1X TBL1XR1 TBXAS1 TCERG1 TCF12 TCF25 TCIRG1 TENT2 TET3 TEX14 TGFB1 TGFBR2 THRAP3 TIMP1 TIMP2 TIPARP TKT TLE5 TLK1 TLK2 TLN1 TM9SF4 TMA7 TMCC1 TMEM131L TMEM165 TMEM176A TMEM176B TMEM259 TMEM87A TMSB10 TMSB4X TMTC2 TNFAIP2 TNFAIP3 TNFRSF1B TNK2 TNKS2 TNRC18 TNRC6A TNRC6B TNS3 TOP1 TPK1 TPT1 TRA2A TRA2B TRAK1 TRAPPC10 TRIM33 TRIO TRIP12 TRIR TRPC4AP TSC22D3 TSPAN14 TTC17 TUBB4B TUT7 TXNIP TYK2 TYROBP UBA52 UBALD2 UBC UBE2B UBE2D1 UBE2D2 UBE2E2 UBE2H UBE2I UBE2K UBE2R2 UBE2W UBE3A UBL5 UBR2 UBR5 UBXN11 UBXN4 ULK1 UNC93B1 UPF2 UQCRB USP15 USP24 USP25 USP32 USP34 USP8 UTRN UTY VAMP2 VAMP8 VAV1 VAV2 VCAN VIM VMP1 VPS13B WAC WAPL WASF2 WASHC1 WASHC4 WDFY3 WDR26 WDR33 WDR70 WDR74 WIPF1 WSB1 WWOX WWP2 XPO6 XRN1 XYLT1 YAF2 YBX1 YME1L1 YY1AP1 ZBTB16 ZBTB20 ZBTB7A ZCCHC7 ZDHHC20 ZFAND6 ZFP36L2 ZFR ZMYM2 ZNF148 ZNF292 ZNF331 ZNF516 ZNF609 ZNF638 ZNF652 ZNRF2 ZSWIM6 ZXDC
